Paper: PMC8053302
Source: Rummagene, which extracts columns of genes from supplementary tables. Genes are given as human symbols even where the study used another organism, and not in the table's order.

Column: 12885_2021_Article_8155.nxml--Locus
Caption: All the non-synonymous variations and their structural modelling predictions are summarised in Table **1**  Summary of the non-synonymous variations and the 3D structural modelling resultsMT-ND1MT-ND3MT-ND4MT-ND5MT-CYBMT-CO2MT-ATP6
Genes (7): MT-ND4, MT-CYB, MT-ND1, MT-ATP6, MT-ND3, MT-ND5, MT-CO2
